Paper: PMC5629023 (part 1 of 2)
Source: Rummagene, which extracts columns of genes from supplementary tables. Genes are given as human symbols even where the study used another organism, and not in the table's order.

Column: elife-29156-fig4-data1.xlsx-Figure_4_-_Source_data_1-QRT-PCR_analysis_of_DE_genes_in_validation_cohort_delta-delta-CT
Caption: factors in infected Fulani were confirmed in the validation cohort Figure 4b and c, **Figure 4—source data 1**  qRT-PCR analysis of selected DE chromatin regulation genes in monocytes of validation cohort of Mossi –P.fal (n = 4), Fulani –P.fal (n = 10), Mossi +P.fal (n = 8) and Fulani +P.fal (n = 5) (mean ±SD)
Genes (10): SIRT7 KDM6B PHC2 CXXC1 RUVBL2 SETD1A SUV39H1 SMARCA4 PPP4C KDM4B

Column: elife-29156.nxml--Gene
Caption: the 2-ΔΔCt method, with PP1A or RPLP1 used for normalization. For primer sequences see (**Table 1**)  Primer sequences used for QRT-PCR analysisADGRG3ALDOAARID3ABRG1 (SMARCA4)CATSPER2CPVLCXXC1DACH1DUSP8EPBH1FAM26FFESFURINGAAGAPDHIRF3IRF5KDM4BKDM6BNFKBIEOSMP2R × 7PHC2PP1APPP4CRFXANKRUVBL2SETD1ASIRT7SQSTM1STRA13SUV39H1TOLLIPTRAF7
Genes (30): ALDOA GAPDH CXXC1 KDM6B SETD1A IRF5 ADGRG3 SQSTM1 OSM SUV39H1 GAA FES PPP1CA DUSP8 IRF3 TRAF7 FURIN NFKBIE RFXANK CPVL TOLLIP PPP4C SIRT7 PHC2 KDM4B RUVBL2 DACH1 ARID3A CALHM6 CATSPER2

Column: elife-29156-supp1.xlsx-A_Fulani_P_fal_v_Fulani_-P_fal-Ensembl_gene_ID; elife-29156-supp2.xlsx-B_Fulani_P_fal_v_Fulani_-P_fal-Ensembl_gene_ID
Caption: Mossi and the Fulani revealed only a few sites that were significantly differentially methylated (**Supplementary file 1A**)  (A) Significantly differentially DNA methylated genes in monocytes of Fulani -P.fal relative to Mossi –P.fal. (B) Significantly differentially DNA methylated genes in monocytes of Fulani +P.fal relative to Fulani –P.fal
Genes (1167): H4C2 PPP6R1 RILP ZBTB20 RPL19 ACO2 EPN1 MAU2 FADD MLST8 SACK1G ARRDC1 SLC25A39 TKT ZNF142 SUPT3H TFAP4 SGSM3 ZFTRAF1 FHIP2B BCAP29 TYMP TMEM214 CSNK1E H1-4 PAFAH1B3 RRP9 SLC15A3 SHARPIN MOB2 MLF2 BRMS1 PRKCZ NIBAN2 POLM AKT1 NCS1 ARHGAP45 CCND3 SOX5 SUPT5H PELP1 MRPL10 H2BC10 FLII ADCK2 RPGR GPBAR1 RAD9A WDR17 LY6E TCF25 MED24 LMAN2 HCFC1R1 LETM1 ARHGEF40 ALDOA CRTC1 H4C5 CAPN1 SF3A2 RNF113A WDR45 KCTD13 PIEZO1 COX4I1 PARP3 GRN CTBP1 ECSIT NFIL3 TMEM161A TRIM28 LPCAT4 SLC38A10 FAM32A RPLP1 ZDHHC12 BSG TRAP1 RASAL3 SLC12A9 ATP6V0B CHI3L1 TASP1 TBC1D9B SPHK1 DOCK10 HAGH ACADS SNAPC2 STRIP1 SCAMP2 OPRL1 SPINT1 POLL PRDX5 SGMS2 NCLN TMEM176B BAHCC1 CD81 ATP13A2 SHC1 STXBP2 KDM6B CDAN1 ZNRF2 RPL28 AURKAIP1 NMRAL1 FLAD1 ZNF574 INTS1 CSNK1G2 MAD2L2 ZNF512B MPST GAPDH ENTPD6 BIN1 DNM2 TIMM17B SLC16A5 TUBA4A KCNAB2 IFFO1 CCNQ CSF3R PIAS4 GPR108 PORCN RAD23A GNPTG FCHSD1 ARFRP1 ARHGAP6 SLC35A4 SLC1A5 GGA1 DDOST SGSM2 CNTROB TMEM109 PARVG ANXA3 PPP1R9B PHKG2 TJAP1 PHLDA1 MXD4 FBXL8 DUSP7 ARID3A SESN2 COMMD5 SLC7A11 PLXND1 APEH TOLLIP IMP4 CHPF2 USP53 CLUH PLXNB2 RABGGTA RPS28 ATPAF2 PLEKHJ1 PRR12 ZNF688 GFER VPS16 TACC3 FAU HSPA1B PIK3CD GRAMD1C CTSD CNNM3 MIB2 NEK11 FHOD1 EDC4 LYSMD4 CYBA MAN2B1 TRAPPC14 DDX54 KLF16 YIF1B CRAT FOSB TAB1 TMEM129 ATRNL1 DNPEP ASL LDB1 AIFM3 CEP128 PCK2 FPGS TCIRG1 COMT SLC8B1 ELOB NFAM1 NATD1 LRCH4 PRDM5 CC2D1B CNOT3 FAM174C POLRMT MAFK NUP214 INTS5 GPI UAP1L1 SH3TC1 PQBP1 DOCK3 RIPK3 APOBR DCTN1 GIGYF1 HAAO RAB35 TNFRSF1B TBC1D17 YIPF3 C19orf38 POLD2 NLRC5 RPS19BP1 HYAL2 NDUFS7 DPYSL3 KDM4B ATP2A3 BTBD2 P2RY8 XRCC1 EIF3G CYTH4 NUP210 GALNS NUDC CIMAP1B MOGS MCRIP1 PLOD3 DOK3 MRPL54 FASTKD4 GSG1L ECH1 SIPA1 FBXW7 PGAM5 UNC93B1 STRN4 RABAC1 ACTR1B RAB38 U2AF2 PPP1R35 TNFAIP2 PDE1C ZNF446 GAK PEMT NR1D1 BAP1 MIGA2 EIF4EBP1 CLHC1 SPTBN5 CTDP1 NUDT18 PDLIM7 PSMB10 ZER1 IKBKG MAPK8IP3 VRK3 SSNA1 SLC43A1 CANT1 SLC35B2 INF2 DTX2 PDAP1 SLC10A3 SRRT CDC42EP1 JRK SCYL1 PIGO ELL MIER2 WRAP73 ASB6 CD37 RPS5 TUBB PSEN2 EHMT2 CSRP2 CIC FIS1 SLC1A2 STK25 UBXN6 RPS15 NELFB TRUB2 GPX4 CIB1 ATG101 GALNT3 GIT1 LRPAP1 NAPRT POLG MPV17L2 ZSWIM1 NAALADL2 ZC3HAV1 NME3 CCAR2 NPRL3 TUSC2 UBXN11 YPEL3 TRPV2 CORO1B RAC2 AAR2 LIMK1 SEMA3A RPLP2 SLC25A19 STAT5A REXO1 BCL3 GPAA1 SEPTIN9 UNC5C DUS1L ARHGEF2 CAMK2D SF3B5 PPIB ZFPL1 NAGPA COPE SPAG16 CST3 GAA TRAPPC6A GBA1 ADAMDEC1 PRPF31 ATXN7L2 UBOX5 TMEM147 PER1 PSD4 PTBP1 AAMP EEF1D DDX19A ARHGDIA MAN2C1 MBD5 IRF7 FES LMF2 MED22 CITED4 KCNK13 DPF2 DEDD2 CCDC200 UBXN1 SLC4A2 DOLPP1 LZTR1 SLC26A6 MON1B PRKN RPS2 PPP1R12C ARHGAP4 DPH1 TBC1D2 LIMD2 TRABD PRPF6 GSTZ1 PNPLA6 ITGB2 TSSC4 EML3 G6PC3 RFNG TAFAZZIN MICALL1 TSR3 ALG3 FUOM MLXIP MFNG MPI PIH1D1 MICALL2 NAPA STK11 UROD SCARB1 ALKBH5 DNAJB12 CDK2AP2 SSR4 SPSB3 MSRB1 SREBF1 HOMER3 MYO1F INPP5K ESS2 HNRNPF BCKDK PCDH9 PSTPIP1 FAM78A SEMA4B FARSA RFXANK VPS25 SCAP SLC25A6 TRPM2 UNC13D USP20 STX10 BET1L SLC2A6 ISOC2 EMP1 STK11IP DUS3L TYK2 ZNF282 ATG9A MYO15B GNB2 HCFC1 ZNHIT1 JUNB MDGA2 INTS11 FSCN1 TMEM208 FOXK2 PGAP6 SMARCD3 ADPRS SMARCD2 RHOBTB3 DCXR MRPL55 KPTN PNKP PYGB NEB SCAND1 FRMD8 MAZ MIDN DVL2 POLR2E SH3GLB2 ATP6V0D1 AP5Z1 DPP3 H4C6 GTF2F1 ELAVL4 LRRC8A ITPK1 SEC13 RARA KIAA2013 IPO13 NRXN3 POR DNASE1L1 TMEM259 RNF187 EPB41L4A SECTM1 FCHO1 SIGIRR E2F4 RNF126 SIRT2 STEAP3 UBALD1 FCGRT AFDN TMEM115 TOR4A SMARCB1 PDLIM2 IL17RC KLHL3 CLPTM1L FLOT2 BCR DDX51 CAPG HMOX1 AHCY PCED1A NCKAP5L DEF8 BOP1 CELSR2 HDGFL2 MRPS18A PTGES2 PDXK MAP7D1 CAMK2G DPP9 SCRN2 SPHK2 PSMB4 APBA3 ATP6AP1 FASTK HPS1 RNF40 RNPS1 UBA1 TIMM50 AKAP17A MYO16 DDA1 GBGT1 CD14 GET3 ICAM2 FZD2 CDK6 RPS9 TOMM40 CFP EGLN3 EIF3K KEAP1 HDAC11 NADSYN1 GPR34 UBAC1 DDX39A WDR6 CXXC1 P4HTM ARL8A SYVN1 CES2 REX1BD MIIP CDK10 YDJC NCF4 NDUFV1 H2AC8 RPS6KC1 PLOD1 AGTRAP SHROOM1 CDC34 IDO2 IDH2 TMEM140 CLMB LRRC41 UCKL1 PRMT1 PNPLA2 MAP3K3 CD151 TYSND1 CPSF1 OSBPL5 GRAP BBLN MVB12A CENPX YIPF2 TMED9 NARF POLD1 KATNB1 IFITM2 GUK1 HLA-E FGD3 RIMS2 MAP2K2 MAP1S SPON1 EXOC3 SPG7 CPTP UNC79 SDF4 EIF1AD GCN1 SUV39H1 ATF6B ANKRD13D GNAI1 TAF1C CYC1 HPS6 WDR19 TSPAN4 BCL9L JMJD8 PPP4C WDR24 PIN1 TMUB1 HDAC5 IRF3 PIGT XAB2 CPSF4 NLRX1 MCRS1 PATZ1 KLC2 CTDSP1 G6PD AUP1 METTL26 GSDMD FBXW5 PKD1 DDX49 NEU1 GYS1 COPG1 NADK CCDC159 C11orf68 RNF31 WIPI2 TAPBPL DEF6 ZBTB7B H4C1 GRK2 TMEM219 ABCA13 CSK MPG SCAMP3 SPON2 SEPTIN11 MAP2K7 RAB11FIP3 PGLS ACTR1A PGAP3 UVSSA RANGAP1 TUBGCP2 RPS6KB2 POLR2J ZNF467 PNKD CHCHD5 MYH9 SIRT7 SGSH HGS PTOV1 COX5B NRP1 KMT2B CCDC122 ZSWIM8 CEACAM4 TLE5 ZNF804A MVP BRI3 FAM3A CLTB SH3BGRL3 CC2D1A DGKZ PFKL TUBGCP6 TALDO1 MPRIP MRPL28 LRP3 NISCH ASGR1 PAOX TBCD TIMM22 TAMALIN PPP2R1A KXD1 COASY MYOM1 MAP3K14 VPS4A RPLP0 SLC11A1 ARHGAP32 EEF2 TMEM120A ZNF787 PGGHG RORB RPL8 MID1IP1 LTBR TIMM13 TECR WDR83 AP1B1 NT5C RUSC2 ABCC10 TMEM134 LSM14B LSM10 PDK2 DHX37 ASCC2 CLASRP EPHB2 WDR46 TNFRSF14 SYNGR2 SPOUT1 BSDC1 ACTN1 LGALS9 TMEM94 CTSW PRRC2A EPHB4 RNF220 GDPD5 PREX1 FCN1 ARAP1 GMPPB CLK3 SLC12A7 GRHPR LRP1 TRMT1 TSLIG3C H6PD ASPH CCDC88B HDHD5 FKBP2 ZBTB48 RNH1 VSIR SEMA4D DHRS4L2 TSPAN17 GSTP1 MOB3A ARMC5 GPR137 DLG2 SNAI1 ZAP70 PHC2 SBF1 IDH3G CYB5R3 UBALD2 SULT1A1 TESK1 ARHGEF11 ZNF646 RNASEH2C SNRPB MGAT4B VPS18 MPND NLRP12 TANGO2 MYDGF PACS2 NANOS3 BCL2A1 GATD1 GPATCH3 ZNF319 RASSF7 JMJD4 NDUFS6 TMEM11 TRAF7 VPS11 TTC7A COQ8A AP1G2 ATXN7L3 LAMTOR4 ALYREF RBBP8 RHBDF2 ACAP3 NRXN1 MCM5 UQCR10 SLC27A1 RPL18A P4HB RAB1B RGS14 PCYT2 CIAO3 EXOC7 VPS9D1 GSN RUSF1 DPP7 RPL13 UQCRC1 IRF5 TSPO ACTN4 SYMPK FURIN TBL3 SPRYD3 PHRF1 FSTL3 RBM10 ZMAT5 PLCL1 DRG2 PRMT2IP ERCC1 FGF13 ATP13A1 FAAH ZDHHC2 TWF2 RNPEPL1 AIP C2CD2L ERCC2 GRAMD4 SMARCA4 ANKRD52 LRSAM1 DEAF1 COMMD4 MAPK10 TNFSF8 GRINA AP3D1 UST GMIP SRGAP2C RBM42 OLIG1 URM1 PLD4 SUN2 MED25 TSC22D4 USP19 NUMA1 CYBC1 PANK4 RENBP KCNJ2 MROH6 SH2D4B VAV3 C19orf53 GTF3C5 CDC42EP2 DTYMK VPS51 TMUB2 CENPT ERG HDAC7 GRK6 DLG4 GPR35 WDR81 CCNL2 SCAPER IL17RA STAB1 PHB2 MKNK2 PTGER2 PTCD1 NUBP2 AGPAT2 TBC1D10C MEGF6 RRBP1 INO80E CMTM3 FZR1 UBA7 DHX16 VILL RPL36 ABTB1 TEX264 RANGRF KMT5C BORCS6 EDF1 ALKBH7 BICC1 RELT MBD3 DNPH1 NR1H2 ACAP1 ANAPC2 SHKBP1 PICK1 PLD3 ULK1 CUEDC2 RPL18 HMOX2 NR4A1 SLC25A40 PTPA DUSP2 DELE1 PI3 CLEC5A UNC45A SELENON CHCHD10 TRPT1 GPHN FGGY ADRM1 AP2A1 KCTD5 NCDN ZPLD1 ALS2CL ZNF324 WDTC1 NKG7 ARFGAP1 ARFGAP2 GFUS CCHCR1 ABCD1 PLCB2 SETD1A UBIAD1 ARHGAP1 ARF1 CDPF1 CABIN1 DCTN3 ADISSP TFEB RRP7A CLPTM1 RNF166 PIP5K1C TATDN2 NDUFB10 DNAJC4 DUSP8 MAP2K3 TRMT2A SSBP4 CHMP1A FKBP8 NFKBIE MRPL4 TEPSIN LDHD NTMT1 B4GALT7 MYG1 MYBBP1A CCDC22 CPAMD8 KHSRP OTUB1 MUS81 TAOK2 SNRPA GPR162 DHX38 TUBG1 CDK18 DHX30 PCIF1 APRT UPF1 CLCN7 ABCB8 TMEM150B OSM KATNBL1 ADIPOR2 AP1M1 DGCR6L PLBD2 TOP3B DCAF15 GPS1 PKN1 ACBD4 RPS19 CIAO2B AMPD2 TECPR1 SLC61A1 PHETA1 RPL29 FEM1A PRX RPL35 CENPB ARB2A HGH1 NCF1 SCRIB CDC37 SART1 SMIM29 ABCD4 SHMT2 NOC2L PEX16 EMC10 PSMD8 PUF60 DOK1 SPAG7 HK3 FANCA SQSTM1 TBKBP1 HEMK1 ICAM3 E4F1 SELPLG CCS CDYL2 TUBB4B CORO1A RUVBL2 MAP3K11 SGF29 IL4R HMG20B AGAP3 CHAF1A LLGL1 MAPK3 SH3GL1 DDRGK1 SLC25A1 CATSPER1 PAQR4 LONP1 TBC1D3B CARD9 WAS AMDHD2 ZC3H7B IER2 AKT2 FBXO6 ARHGEF1 RAVER1 MACC1 GPRIN3 LRRC25 EML2 DBF4 BMF SBNO2 MICAL1 HSF1 MAF1 MUL1 WDR13 THBD CRELD2 CDIPT COMMD9 CUL3 CFAP20DC DXO ADAM15 NEURL4 USF2 NOSIP MRPL17 GLYCTK CCDC97 S1PR4 TBCC NINJ1 MRPS2 IQCE OSBPL7 FERMT3 AKNA ARMC6 SSU72 TOR2A SERF2 RHOG NUCB1 DNAJB2 PPP1R18 DBNL FAAP100 H1-10 ENGASE FGD2 UBE2O PEPD TNNI2 ZYX PPP1R9A PADI4 SH2B1 PINK1 OGFR ZC3H12A EIF6 GPSM1

Column: elife-29156-supp1.xlsx-A_Fulani_P_fal_v_Fulani_-P_fal-Gene_symbol; elife-29156-supp2.xlsx-B_Fulani_P_fal_v_Fulani_-P_fal-Gene_symbol
Genes (1165): CENPB SIPA1 GPAA1 AKAP17A PAQR4 H6PD LPCAT4 SELENON RFXANK PGAP3 GPSM1 ZMAT5 MDGA2 ATP13A2 DTX2 KMT2B UAP1L1 IL17RC EXOC3 INO80E TMUB2 MPG TBC1D3B ARL8A COX4I1 ZAP70 PORCN FKBP2 DELE1 IL4R NRP1 ADPRS JRK MAP3K11 ZNF512B EMC10 DBF4 MEGF6 GPATCH3 STRN4 HYAL2 ANKRD52 CENPT UBAC1 CORO1B MAN2B1 ARF1 ABTB1 AHCY SLC7A11 CDC42EP2 OSBPL7 NAPA CTBP1 MPND SSNA1 FRMD8 CTDP1 ABCA13 FAM174C SHKBP1 TKT MRPL17 TFAP4 SEPTIN11 SPHK2 ECSIT MAP3K14 POR TOP3B GSTP1 SHARPIN SNRPB PATZ1 TMEM208 PI3 MIGA2 ASPH UBXN11 ACTN1 LRRC8A CDK10 MPRIP RNASEH2C MED24 TAB1 ACBD4 EIF6 CIC FERMT3 RILP MPV17L2 CAMK2G RPLP1 PARVG YIF1B PYGB CD37 DPYSL3 DEAF1 AKT2 SPOUT1 ERCC2 NISCH NUP214 MYO16 GRAMD1C SLC25A39 ZC3H7B ARHGAP32 UBALD1 SMARCB1 BCKDK DHRS4L2 GSTZ1 CXXC1 CDPF1 ACAP1 BTBD2 NUDC PSMB4 GAPDH ISOC2 PIP5K1C PLD3 TUBG1 ZC3H12A FOXK2 EIF3K CPAMD8 SLC12A7 NELFB DLG4 SPSB3 CRAT RNH1 GSG1L SIRT2 DDX51 AP5Z1 PAOX SLC43A1 USP53 ZBTB7B BSG AP2A1 VPS25 TMEM134 TWF2 RAB1B PEPD VRK3 PDLIM2 MRPL54 SLC35A4 DHX37 DCAF15 BMF PLCL1 BICC1 SLC38A10 EIF4EBP1 PADI4 PHRF1 TRABD ARID3A ALDOA CLTB PRRC2A SLC4A2 HPS1 MYDGF PRKCZ ADIPOR2 H2AC8 TUBGCP6 AGTRAP TMUB1 MACC1 EMP1 CDC37 RPS19BP1 ARRDC1 AMDHD2 RNF31 PIAS4 CDK18 SSU72 MAP1S TSPAN17 ZER1 COMMD4 DNAJB12 ADCK2 LZTR1 NUMA1 ELOB PTGES2 MROH6 TJAP1 NDUFS7 INTS1 CCDC22 LSM14B CORO1A CDYL2 GUK1 MAPK3 S1PR4 ACTR1B PTGER2 OTUB1 MGAT4B ATP6V0B IRF5 EDF1 RPS6KC1 HAAO PPP1R9B KLHL3 RENBP NMRAL1 CIAO2B RNF220 MIDN NEU1 ALKBH7 FAM78A NDUFB10 LTBR TYMP PUF60 RPS9 SERF2 PRX FAM3A VPS51 NLRX1 RORB HMOX1 RAB35 CD81 ULK1 GIGYF1 IFFO1 RAC2 ASCC2 H4C2 PLBD2 ZSWIM8 ZDHHC2 SDF4 PICK1 IRF7 PRDX5 RPS5 PFKL GPR34 UBE2O PCYT2 ARHGEF2 RPL13 SSBP4 GET3 FADD TESK1 NFAM1 DPP7 FLOT2 SPON2 IER2 IL17RA SGSM3 RBM42 GBA1 APOBR DHX30 OLIG1 ZNF574 MYG1 MBD3 GYS1 TAPBPL CCDC159 KLF16 LRCH4 GFER POLR2E YIPF2 MLXIP ADAMDEC1 TUBGCP2 RANGAP1 ARAP1 MAP2K7 ATG101 ICAM3 MFNG MBD5 LRRC41 PRMT1 IPO13 NUBP2 MICAL1 FAM32A ARHGEF11 TMEM214 CC2D1B CSRP2 RNF126 MSRB1 STX10 CMTM3 MXD4 SUV39H1 FOSB CDC34 AP3D1 TEPSIN PPP1R35 SNAPC2 DDX39A DOLPP1 FBXO6 NR4A1 NEURL4 ALYREF MRPL10 MID1IP1 RPS28 YPEL3 ADAM15 SF3B5 COMT SH2D4B MAD2L2 THBD SLC1A2 NAALADL2 SLC15A3 CHPF2 HDAC5 VPS4A SYMPK PER1 SACK1G REXO1 LDHD NINJ1 IMP4 C19orf38 KHSRP CCS XAB2 TBCC WIPI2 GNPTG CCNQ FURIN RANGRF CDIPT EHMT2 TNFRSF1B RABAC1 NPRL3 IRF3 TIMM17B PSEN2 NRXN1 BAHCC1 DDOST GDPD5 ACTR1A UNC93B1 C19orf53 MOB3A PCK2 ATG9A RASAL3 NCKAP5L PGAM5 TNFSF8 SCAP MPI DPF2 YIPF3 TSR3 MVP P4HB CSNK1G2 IQCE SMIM29 GNAI1 SYVN1 PNPLA2 PRR12 ZNF324 POLL POLM GTF3C5 USF2 STK11 FIS1 SART1 ZNF688 GRK6 TOMM40 DDX49 ZNHIT1 FUOM AP1B1 CDK6 ZNF787 PTOV1 CEACAM4 RAB38 NEB TBCD BRI3 RFNG TRUB2 RAD23A ESS2 CC2D1A MRPL28 FCGRT TSC22D4 TMEM147 TNNI2 ELAVL4 MAP2K2 NR1D1 NDUFV1 TCF25 FARSA STAT5A SNAI1 KCTD13 HDAC7 KATNBL1 BOP1 GPR137 PANK4 CLASRP DEF8 DLG2 HCFC1 GRINA CD151 TACC3 MLF2 KCNK13 CCND3 MAU2 COPG1 COMMD5 MYH9 GRN POLG AURKAIP1 DTYMK PEMT DUS3L GRK2 CYBC1 IKBKG SETD1A ZNF446 SHC1 TBC1D9B TMEM140 GGA1 MKNK2 FLAD1 SLC8B1 DBNL C11orf68 PLXND1 CHAF1A ENGASE E4F1 GRAMD4 MAF1 PPP4C NADK LIMK1 CARD9 SULT1A1 EPN1 CNNM3 MAPK10 CRTC1 RPLP2 NADSYN1 RABGGTA SGMS2 ABCB8 NME3 FGD2 PPP2R1A KEAP1 NUCB1 RRP9 CNTROB RRP7A AIFM3 PCIF1 PRRC2B LRP1 JMJD4 NT5C ARFGAP1 MCRS1 ANAPC2 MAP2K3 PTCD1 PKD1 SSR4 UVSSA DCTN1 GPR108 PGGHG FES SCAPER WDR45 IFITM2 ACAP3 WAS RIMS2 TOR2A UQCRC1 CCHCR1 TRAP1 AGPAT2 ARHGEF40 RPS2 SCRN2 SLC12A9 HAGH NANOS3 AP1M1 UCKL1 CLK3 MYOM1 SPINT1 ENTPD6 SPON1 TNFRSF14 SUPT5H TRPV2 RNF40 PLD4 EEF2 PSMD8 ASB6 B4GALT7 BRMS1 MIB2 HK3 ZBTB20 PLEKHJ1 MCRIP1 ZNF319 PHKG2 SCAMP3 ACTN4 PREX1 INTS5 G6PD SLC26A6 SH3BGRL3 ALS2CL ARHGAP45 SIGIRR EGLN3 GRHPR SLC16A5 VPS18 TMEM129 KDM6B LGALS9 TMEM176B CPSF1 ADRM1 PACS2 CAPN1 STK25 RARA ALG3 NFIL3 TIMM22 SCARB1 WDR46 MAP7D1 P2RY8 SBNO2 DOCK10 ATP13A1 MLST8 SH3GLB2 RNPEPL1 ZNF142 PNKD MT-CO2 XRCC1 BCL3 SPAG7 GAA FSTL3 SEC13 ARHGAP1 COX5B CTDSP1 ABCD4 GBGT1 SEMA3A RUVBL2 PDE1C WDR6 ATP2A3 TMEM161A RNF166 BET1L MRPL4 DDX54 STRIP1 ANXA3 SMARCD3 H1-4 TAOK2 HSPA1B DPP9 NTMT1 RBM10 CTSW TSLIG3C RPLP0 FGGY PCED1A C2CD2L LMAN2 TALDO1 MAFK KMT5C SLC25A1 TRAPPC6A ATPAF2 AKT1 DHX38 RPL36 G6PC3 NUDT18 MRPS2 REX1BD PIEZO1 UNC13D MOB2 SIRT7 FASTKD4 HDHD5 LYSMD4 MRPL55 NLRP12 ZNRF2 DOCK3 MON1B HDAC11 DOK3 USP20 SHMT2 NUP210 EPB41L4A BORCS6 HLA-E SLC35B2 IDH3G GPRIN3 OPRL1 ADISSP COQ8A H4C5 UNC45A DCTN3 NOSIP CHMP1A CAPG SBF1 CFP NCF1 UBA1 RPL8 PINK1 EML2 AIP WDR17 KCTD5 CRELD2 TSPAN4 DNAJC4 TBC1D10C CSF3R DUS1L EML3 SGF29 ARB2A GPR35 SLC11A1 TFEB DPH1 TMEM150B KPTN UBIAD1 TRIM28 H4C6 RPL35 RHOBTB3 CYTH4 FBXW7 GPX4 BIN1 MAP3K3 MAZ AGAP3 STEAP3 FCHSD1 NCLN TSSC4 PLOD1 MED25 MCM5 UNC5C PEX16 ANKRD13D SYNGR2 TMEM219 PSTPIP1 GFUS SPHK1 TRMT1 CABIN1 MIIP ICAM2 PTPA ZPLD1 PIK3CD CLHC1 PLOD3 RPS15 DNPH1 EEF1D ZDHHC12 WDTC1 CYBA TOLLIP RNF187 RIPK3 SNRPA GNB2 CEP128 UPF1 ATRNL1 CSK TUBB4B SLC1A5 FHIP2B CHCHD10 SPRYD3 HNRNPF TNFAIP2 SCO2 MED22 RELT DEF6 MYO1F H4C1 KATNB1 CNOT3 AP1G2 TBKBP1 ASGR1 ARHGAP6 PSD4 MUS81 SH3GL1 EDC4 CLCN7 KCNAB2 NARF BCR ZSWIM1 FKBP8 SUN2 GTF2F1 CCDC122 ABCC10 FHOD1 PPP1R9A RASSF7 CIB1 TMED9 DUSP8 WDR19 ABCD1 ARHGDIA MYBBP1A VILL RRBP1 GSDMD CDC42EP1 RPL19 SLC27A1 LSM10 SMARCD2 FBXL8 STXBP2 CHI3L1 TEX264 CPTP TSPO CES2 ATP6V0D1 MIER2 NFKBIE PGAP6 INTS11 ITGB2 SGSM2 AUP1 MPST GATD1 FCN1 GMPPB ARHGAP4 DDRGK1 NIBAN2 GPR162 HCFC1R1 SEMA4D CCAR2 AFDN TMEM259 NEK11 DGKZ UBXN1 PNKP BBLN UBXN6 DDX19A NKG7 TRAPPC14 SLC25A19 ATP6AP1 TIMM50 TRAF7 PPP6R1 PNPLA6 RUSF1 FAAH NCF4 ACADS NAPRT SCAND1 VAV3 VSIR CUEDC2 OSBPL5 PQBP1 TBL3 TYK2 HSF1 DNASE1L1 MICALL2 RPL18 SLC25A40 VPS9D1 FANCA CDAN1 SCYL1 PHB2 SGSH PRMT2IP UNC79 UQCR10 UROD SLC61A1 KCNJ2 SECTM1 LRSAM1 PPP1R12C OGFR CCDC200 PRKN NCDN CITED4 MOGS ALKBH5 INPP5K POLRMT PHC2 FSCN1 TASP1 SH2B1 CLMB AKNA DEDD2 CCDC88B MYO15B HEMK1 NRXN3 RHOG GPS1 ARHGEF1 FAAP100 DDA1 ARMC5 GRAP SLC25A6 EPHB4 TRMT2A ZFTRAF1 PRDM5 NOC2L TECR COASY LRP3 CLEC5A RAVER1 ECH1 PELP1 PPP1R18 AMPD2 PKN1 PIN1 PDXK EXOC7 KXD1 PIGO LAMTOR4 TAMALIN APEH URM1 UST METTL26 TIMM13 RUSC2 IDO2 CELSR2 VPS11 CCDC97 PRPF6 CUL3 TAF1C PDLIM7 WDR81 PRPF31 SCAMP2 RNF113A LONP1 MAPK8IP3 CST3 ZNF646 JUNB CATSPER1 BCAP29 WDR24 STAB1 DGCR6L DCXR ERCC1 ARFRP1 SF3A2 PHETA1 TUSC2 GALNS ACO2 PDK2 PDAP1 MRPS18A DPP3 WRAP73 AAR2 EPHB2 ATF6B BSDC1 TMEM11 CIMAP1B PCDH9 COMMD9 GCN1 GSN ZFPL1 CDK2AP2 RAB11FIP3 WDR83 EIF3G PLXNB2 FCHO1 TRPM2 SREBF1 TECPR1 ARMC6 TBC1D2 SLC10A3 FPGS ZYX MVB12A ATXN7L3 DNPEP BAP1 TMEM94 FGF13 KIAA2013 UBA7 RGS14 NR1H2 DUSP7 CHCHD5 FASTK CLPTM1 DVL2 FEM1A WDR13 SEMA4B E2F4 SUPT3H CLPTM1L GIT1 TMEM120A RPGR POLD1 SRRT OSM TATDN2 SOX5 TANGO2 PIGT GMIP MICALL1 GPHN PHLDA1 HPS6 FGD3 TMEM109 PTBP1 HOMER3 IDH2 TCIRG1 STK11IP MAN2C1 SRGAP2C RHBDF2 LLGL1 TLE5 CYC1 P4HTM YDJC FZR1 SPAG16 VPS16 RBBP8 DHX16 GALNT3 LDB1 FLII ARFGAP2 ZC3HAV1 NATD1 CYB5R3 COPE SLC2A6 ERG SQSTM1 POLR2J GPBAR1 DRG2 SCRIB SPTBN5 NLRC5 SH3TC1 LETM1 PIH1D1 CLUH TMEM115 HGH1 GLYCTK LIMD2 PARP3 SPG7 CFAP20DC SMARCA4 ITPK1 SHROOM1 DNAJB2 EIF1AD HMG20B NDUFS6 LY6E PSMB10 PPIB RNPS1 CANT1 H1-10 ASL CPSF4 ZNF804A HGS CSNK1E TUBB SESN2 FZD2 AAMP TYSND1 TRPT1 SELPLG PAFAH1B3 TOR4A UBALD2 DUSP2 CAMK2D APRT LRPAP1 KDM4B NAGPA INF2 ZNF467 JMJD8 LMF2 RPL29 U2AF2 CTSD CCNL2 RAD9A DOK1 LRRC25 GAK DNM2 ELL ZNF282 POLD2 BCL9L RPS19 FAU NCS1 HMOX2 RPL28 FBXW5 PLCB2 RPS6KB2 MUL1 ATXN7L2 UBOX5 APBA3 TTC7A ZBTB48 GPI RPL18A PGLS TUBA4A TBC1D17 DXO CIAO3 CD14 KLC2 USP19 BCL2A1

Column: elife-29156-supp1.xlsx-D_Inflammasome_DE_genes-D_List_of_inflammasome_related_significantly_DE_genes_in_monocytes_of_Fulani_P_fal_relative_to_Fulani_P_fal_adjusted_p-value_0_05; elife-29156-supp2.xlsx-E_Inflammasome_DE_genes-D_List_of_inflammasome_related_significantly_DE_genes_in_monocytes_of_Fulani_P_fal_relative_to_Fulani_P_fal_adjusted_p-value_0_05
Genes (9): CARD9 CTSD P2RX7 CTSW NLRX1 PSTPIP1 GSDMD NLRC5 NLRP12

Column: elife-29156-supp1.xlsx-E_TF_binding_sites_at_DE_genes-Transcription_Factor; elife-29156-supp2.xlsx-F_TF_binding_sites_at_DE_genes-Transcription_Factor
Genes (66): ATF6 CEBPA EGR1 GATA2 ELK1 ZIC3 GATA3 PAX2 SREBF1 GATA1 PPARG NFE2L1 PAX4 MYB NR6A1 STAT3 MYCN ZIC2 CREB1 IKZF1 TCF3 HSF2 RFX1 REST BPTF SRF JUN MEIS1 HNF4A NF1 MYOD1 TLX2 HMX1 REPIN1 TP53 XBP1 PAX6 MAX ZIC1 MZF1 RUNX1 NFE2 EGR4 GTF3A EGR2 YY1 DDIT3 STAT5A AHR ZBTB6 EGR3 ARNT PAX5 HSF1 STAT1 RREB1 BACH1 PATZ1 SP1 KLF12 ZEB1 SPZ1 PAX3 EN1 BACH2 PPARA
